Paper: PMC8074411
Gene lists read by software from the paper's tables and supplementary files (Rummagene). Names were converted to human gene symbols, whatever the organism studied; row order is not kept.

Column: 12902_2021_Article_718.nxml--Genes
Caption: regulatory network (Fig.4), FASN targeted 147 miRNAs (ex, hsa-mir-4314), SREBF1 targeted 81 miRNAs (ex, hsa-mir-5**6**)  miRNA - target gene and TF - target gene interactionATF4CUX1MBD2IRF4SIN3AGABPATGIF2SAP30WRNIP1KLF9SUPT5HIRF1ZNF143SMARCE1ZBTB7ACREB1RELANFICKLF11CREMBACH1TEAD3ZNF71ZNF610NR2F6
Genes (9): CEBPD, ESR2, FN1, PIK3R2, RUNX1, TAB1, TNF, TP73, UBD

Column: 12902_2021_Article_718.nxml--Gene
Genes (675): AADACL2, AADACL3, AASS, ACADS, ACAT2, ACP3, ACSM1, ACSS2, ACVR1C, ADAD2, ADAM12, ADAMTS6, ADARB2, ADCK5, ADCY4, ADGRB3, ADGRG6, ADH1B, ADHFE1, ADIRF, ADRA1B, ALDH1A3, ALDH1L1, ALDH1L2, ALK, ALPK3, ALX4, AMPD1, ANGPT2, ANKK1, ANKRD1, ANKRD23, ANKRD62, AP1M2, APLN, APOB, APOM, ARHGAP18, ARHGEF15, ARHGEF26, ARL5C, ARRDC4, ARSG, ASAH1, ASAH2, ASPN, ASPRV1, ATRN, ATRNL1, AZGP1, BAMBI, BDKRB2, BEND4, BICC1, BLNK, BOK, BPI, BPNT2, BSN, BTNL8, C10orf143, C10orf90, C16orf95, C19orf18, C19orf25, C1QA, C1orf146, C1orf185, C20orf96, C2CD4C, C3orf80, C4BPB, CA4, CABP1, CABP5, CACNA1A, CACNA1C, CACNB2, CACNG2, CAMK2N1, CAPN11, CARD10, CASKIN2, CASP6, CASQ2, CATSPERT, CCDC116, CCDC122, CCDC136, CCDC167, CCDC80, CCDC88C, CCL18, CCM2L, CCNA1, CCND2, CCNJL, CD163L1, CD2, CD200R1, CD248, CD28, CD320, CDK20, CDKN2C, CEBPD, CECR2, CELF4, CEMP1, CENPS, CENPX, CERCAM, CFAP251, CFAP61, CFAP74, CGREF1, CHST4, CIMAP1C, CIMIP2B, CISH, CKB, CLCA2, CLDN5, CLDN9, CLEC4M, CNTFR, COL12A1, COL3A1, COL5A2, COLEC12, COQ8A, CPAMD8, CPLX1, CPXM2, CRABP2, CRHR1, CSF1R, CSH1, CSPG4, CTAGE4, CTSW, CYBB, CYP2C9, CYP2E1, CYTL1, DAB2, DACT1, DAO, DAPK2, DBX2, DCXR, DDR1, DDX11, DDX43, DEPP1, DGKI, DHH, DHRS3, DIRAS3, DLL1, DLX1, DMKN, DNAAF8, DNAI4, DNAJB13, DOT1L, DRD1, DYNC1I1, DYNLRB2, EBP, ECHDC3, EDA, EDNRA, EEA1, EFCAB7, EGFL7, EGFLAM, ENC1, ENTHD1, EPB41L4B, EPHB3, EPHB4, EPHX4, ESR2, ETV1, ETV5, EXD3, F13A1, F2R, FAHD2B, FAM131A, FAM151A, FAM20A, FAM234B, FAM53A, FAP, FASLG, FASN, FBLL1, FBN1, FBXO10, FBXO16, FCGR2B, FER1L6, FGFRL1, FICD, FILIP1L, FLNC, FMOD, FN1, FNDC5, FOXI2, FRMD1, FRMD4B, FRRS1L, FRZB, FSTL1, FSTL3, FTMT, FUT1, FXYD6-FXYD2, FYB2, GABRB1, GABRB2, GABRG1, GALNT16, GALNT18, GALNT7, GBP4, GCAT, GCHFR, GCK, GEM, GGT6, GGTA1, GIN1, GINS3, GK, GLB1, GLIPR2, GLIS1, GLUL, GLYCTK, GNG2, GNG3, GNG7, GPHN, GPIHBP1, GPR137B, GPR146, GPR34, GPR62, GPT2, GRAMD1B, GRB14, GRHL1, GRM5, GTF2A1L, GUCD1, H1-1, HACD4, HADH, HDHD3, HECTD2, HELZ2, HEXIM1, HFM1, HGF, HHLA2, HIGD1C, HLA-DQA1, HLA-DRB1, HLA-F, HOMEZ, HOXA6, HPD, HPGDS, HRH1, HS3ST3A1, HSD11B1, HSD17B2, HTR1F, HTR2B, HTR7, ICAM5, IFI35, IKBIP, IL12A, IL17B, IL1RAPL2, IL20RB, IL40, IMPA2, INAFM1, INHBA, INSM1, INSYN2A, IQCH, IQGAP2, IRAK2, IRX6, ISLR2, ITGAV, ITGB1BP2, ITIH1, IZUMO4, JAZF1, JPH2, KANK3, KBTBD12, KCNA1, KCNA2, KCNE2, KCNE5, KCNG2, KCNK7, KCTD16, KCTD17, KCTD8, KIF19, KIF26A, KIFC2, KLF10, KLF15, KLHL29, KLRD1, KRT14, KRT16, KRT5, KRT72, KRTAP5-8, L3MBTL4, LBP, LCN12, LDB3, LDHD, LGALS12, LHFPL5, LILRB5, LIMCH1, LIN7A, LINGO1, LIPM, LLGL2, LMLN, LMTK1, LOX, LOXL1, LPAR1, LRRC2, LRRC56, LRRTM2, LUM, LYPD6, LYVE1, MAIP1, MAMDC2, MAMDC4, MAN1A1, MAN2A1, MARCHF3, MARCKS, MATCAP1, MED16, METTL21C, MFAP4, MFAP5, MGARP, MIA, MIB2, MICALL1, MKNK2, MLXIPL, MNMIP1, MOCS1, MPEG1, MPND, MPST, MRC1, MRPL11, MTF1, MTHFD1L, MTSS1, MVD, MXRA5, MYBPHL, MYL11, MYO7B, MYOC, MYRF, NAIP, NANOS1, NAT14, NBPF10, NBPF6, NECAB1, NEK10, NEK8, NEXN, NFKBIL1, NHERF1, NHERF2, NIBAN3, NOX4, NPC1L1, NPIPB8, NR1I3, NRL, NRP2, NRXN1, NUGGC, OLAH, OLFML2B, OLR1, OPLAH, OR2A1, OR3A1, OR9Q2, OTUD7A, OTULINL, P2RY13, P4HA2, PACSIN1, PAG1, PAGE4, PALLD, PCBD2, PCDHA6, PCDHGC4, PDCD2L, PDGFD, PDLIM1, PDPN, PEAR1, PEMT, PFKFB3, PGAM2, PIERCE2, PIK3R2, PKD1L3, PKN3, PLA2G2C, PLEK2, PLEKHG6, PLEKHH3, PLIN5, PLPP2, PLXDC1, PMEPA1, PMM1, PNCK, POLM, POLR1G, POMC, POU6F1, PPP1R16A, PRCD, PRICKLE4, PRNP, PRODH, PROM1, PRPH, PSAT1, PSEN2, PTGDR, PTGER4, PTGFRN, PTPN3, PTPRQ, PTPRZ1, PUSL1, PVALEF, PWWP2B, PXMP2, QRICH2, RAB26, RABIF, RABL2B, RAC3, RAMP1, RAPGEF3, RARRES1, RASIP1, RASL10B, RCN3, RDH13, REEP2, RERG, RFX4, RFX8, RGL1, RGS3, RNASE1, RND3, RORB, RPS10-NUDT3, RRAD, RRP1, RTL9, RUNX1, RUNX2, SACK1A, SAG, SAMSN1, SAPCD1, SCN4A, SCN9A, SCRN2, SEMA3C, SEMA4C, SERF1A, SERPINB7, SERPINE1, SERPINE2, SESN1, SETD1A, SEZ6, SFRP2, SH3RF3, SHANK2, SHANK3, SHROOM2, SIGLEC11, SIGLEC16, SIRAL1, SLC15A2, SLC16A12, SLC16A13, SLC19A3, SLC24A3, SLC25A10, SLC25A14, SLC25A22, SLC25A52, SLC26A7, SLC2A10, SLC2A11, SLC2A4, SLC30A1, SLC30A3, SLC35G2, SLC38A6, SLC47A1, SLC4A3, SLC4A4, SLC4A7, SLC5A1, SLC6A1, SLC6A7, SLC6A8, SLC9A9, SLFN13, SLIT1, SLIT2, SMIM10L2A, SMIM10L2B, SMOC2, SNCAIP, SNTG2, SOCS5, SPARC, SPDYE17, SPESP1, SPHK1, SPHK2, SPTBN4, SPX, SRCIN1, SREBF1, SRPX2, STAB1, STBD1, STKLD1, STOX1, SULT1A1, SULT1C2, SVOP, SYCE3, SYCP2L, SYNC, SYT12, SYT7, TAB1, TACR1, TAF1C, TAFA2, TAMALIN, TAS2R9, TBC1D7, TCF15, TDRD15, TDRKH, TEAD4, TEC, TENM1, TFAP2C, TGM2, THAP10, THAP3, THBS1, THBS2, TIGIT, TKTL2, TLR7, TMC2, TMED7-TICAM2, TMEM143, TMEM145, TMEM200A, TMEM225B, TMEM31, TMEM52, TMEM53, TMEM63C, TMEM67, TMEM97, TMPPE, TNF, TNFRSF12A, TNFRSF19, TNFRSF8, TNMD, TNS2, TP73, TPM2, TPRN, TPSD1, TRAM2, TRIM50, TRIM63, TRMT1L, TRPV4, TTYH2, TUBB2B, TYSND1, UBD, UBE2QL1, UBTD1, UCHL1, UGDH, UGP2, USH2A, USHBP1, VAMP2, VEPH1, VLDLR, VNN1, VPS37B, VSTM2L, VWA3A, WASHC1, WDR62, WDR90, WDR93, WNT11, WNT9B, WWC1, XKRX, YJEFN3, ZBTB49, ZDHHC20, ZFAT, ZNF107, ZNF208, ZNF366, ZNF488, ZNF497, ZNF569, ZNF598, ZNF628, ZNF678, ZNF727, ZNF775, ZNF784, ZNF821

Column: 12902_2021_Article_718.nxml--Node
Genes (245): AASS, ACAT2, ADH1B, ADRA1B, ALK, ALX4, AMPD1, ANGPT2, ANKRD1, AP1M2, APOB, ARHGEF15, ARRDC4, ASAH1, AZGP1, BAMBI, BLNK, BOK, BSN, C19orf25, C1QA, CABP1, CACNA1A, CACNA1C, CACNB2, CACNG2, CASP6, CCDC136, CCL18, CCNA1, CCND2, CD2, CD28, CDK20, CDKN2C, CEBPD, CEMP1, CISH, CKB, CLDN5, CLEC4M, CNTFR, COL3A1, CPLX1, CRABP2, CRHR1, CSF1R, CSH1, CSPG4, CYBB, CYP2C9, CYP2E1, DAB2, DACT1, DCXR, DDR1, DDX11, DLL1, DOT1L, DRD1, DYNC1I1, EBP, EDNRA, EEA1, ENC1, EPB41L4B, EPHB3, EPHB4, ESR2, ETV1, ETV5, F13A1, F2R, FASLG, FASN, FBN1, FCGR2B, FLNC, FN1, FRZB, FSTL1, GCAT, GEM, GINS3, GK, GLB1, GLUL, GNG2, GNG3, GNG7, GPHN, GRB14, GTF2A1L, HADH, HELZ2, HEXIM1, HGF, HLA-DQA1, HLA-DRB1, HPD, ICAM5, IFI35, IKBIP, IL12A, INHBA, INSM1, IQGAP2, IRAK2, ITGAV, ITGB1BP2, JAZF1, KCNA1, KCNA2, KCTD17, KIFC2, KLF10, KRT14, KRT16, KRT5, LBP, LDB3, LIMCH1, LIN7A, LINGO1, LLGL2, LMTK1, LOX, MARCKS, MED16, METTL21C, MIA, MIB2, MICALL1, MKNK2, MPST, MRPL11, MTF1, MTHFD1L, MVD, MYL11, MYOC, NAIP, NEK8, NFKBIL1, NHERF1, NHERF2, NR1I3, NRXN1, PACSIN1, PAG1, PALLD, PCBD2, PDLIM1, PFKFB3, PGAM2, PIK3R2, PKN3, PMEPA1, PMM1, POLM, POLR1G, POMC, PPP1R16A, PRNP, PRPH, PSAT1, PSEN2, PTGFRN, PTPN3, PTPRZ1, PWWP2B, QRICH2, RAB26, RABIF, RAC3, RASIP1, RCN3, RDH13, RGS3, RND3, RRAD, RRP1, RUNX1, RUNX2, SAMSN1, SCN4A, SERF1A, SERPINE1, SERPINE2, SESN1, SETD1A, SFRP2, SHANK2, SHROOM2, SIRAL1, SLC25A10, SLC25A22, SLC2A4, SLC5A1, SLIT2, SNCAIP, SOCS5, SPARC, SPHK1, SPTBN4, SRCIN1, SREBF1, STAB1, STBD1, SULT1A1, SULT1C2, TAB1, TAF1C, TBC1D7, TEAD4, TEC, TFAP2C, TGM2, THBS1, TLR7, TNF, TNFRSF12A, TNFRSF8, TP73, TPM2, TPRN, TRIM50, TRIM63, TRMT1L, TRPV4, TUBB2B, TYSND1, UBD, UBTD1, UCHL1, UGDH, UGP2, USHBP1, VAMP2, VLDLR, VPS37B, WDR62, WWC1, ZNF598, ZNF775

Column: 12902_2021_Article_718.nxml--Target_Genes
Genes (28): ALK, CACNA1A, CCNA1, CEBPD, CKB, DAB2, DYNC1I1, ESR2, FASLG, FASN, FLNC, FN1, KRT14, NHERF1, PIK3R2, PRNP, PSEN2, RUNX1, RUNX2, SREBF1, TAB1, TGM2, TNF, TP73, TRIM63, UBD, UCHL1, VAMP2

Column: 12902_2021_Article_718.nxml--Target_Genes_1
Genes (24): CCNA1, CEBPD, CKB, DYNC1I1, ESR2, FASLG, FASN, FLNC, FN1, NHERF1, PIK3R2, PRNP, PSEN2, RUNX1, RUNX2, SREBF1, TAB1, TGM2, TNF, TP73, TRIM63, UBD, UCHL1, VAMP2

Column: 12902_2021_Article_718.nxml--TF
Genes (25): ATF4, BACH1, CREB1, CREM, CUX1, GABPA, IRF1, IRF4, KLF11, KLF9, MBD2, NFIC, NR2F6, RELA, SAP30, SIN3A, SMARCE1, SUPT5H, TEAD3, TGIF2, WRNIP1, ZBTB7A, ZNF143, ZNF610, ZNF71
